Paper: PMC11778359
Source: Rummagene, which extracts columns of genes from supplementary tables. Genes are given as human symbols even where the study used another organism, and not in the table's order.

Column: 71_EJ24-0122.nxml-Table_1-Target_gene
Genes (5): HRAS, VEGFA, HSP90AA1, EGFR, SRC
